Paper: PMC10615469
Gene lists read by software from the paper's tables and supplementary files (Rummagene). Names were converted to human gene symbols, whatever the organism studied; row order is not kept.

Column: medi-102-e35438-s004.xlsx-content_4-Details_of_degree_values_of_PPI_network
Genes (213): ABCB1, ABCC1, ABCG2, ACHE, ACTB, ADORA1, ADORA2A, ADRA1A, ADRA1B, ADRA1D, ADRA2A, ADRA2B, ADRA2C, ADRB1, ADRB2, ADRB3, AGL, AHR, AKR1B1, AKR1B10, AKR1C1, AKR1C2, AKR1C3, AKR1C4, AKT1, ALDH2, ALOX12, ALOX15, ALOX5, APAF1, APEX1, APP, AR, ARG1, ATF1, ATF2, ATF3, ATF4, ATF5, ATF6, ATF7, ATP5F1A, ATP5F1B, ATP5F1C, AURKB, BCHE, CA1, CA12, CA14, CA2, CA3, CA4, CA5A, CA5B, CA6, CA7, CA9, CBR1, CCNB3, CD38, CDK1, CDK5R1, CDK6, CDK8, CDK9, CEBPB, CES1, CES2, COMT, CREB1, CSNK2A1, CSNK2A2, CSNK2B, CYP19A1, CYP1A1, CYP1A2, CYP1B1, CYP2C19, DHFR2, DNMT1, DRD1, DRD2, DRD3, DRD4, DRD5, EGFR, EIF3F, ERAP1, ERBB2, ESR1, ESR2, ESRRA, ESRRB, F3, FAAH, FABP1, FABP2, FABP4, FABP5, FFAR1, FLT3, FOS, FTO, FUCA1, FYN, GAA, GABRA1, GABRA2, GABRA3, GABRA4, GABRA5, GABRA6, GABRG1, GABRG2, GABRG3, GANAB, GBA1, GLA, GLO1, GPER1, GPR35, GRK6, GSK3B, HCK, HIF1A, HSD17B1, HSD17B2, HSP90AA1, HSPA2, HTR1A, HTR2B, HTR2C, IDE, IL2, JAK1, JDP2, JUN, KANSL3, KCNA5, KCND3, KIT, LCK, MAN1B1, MAOA, MAOB, MGAM, MIF, MMP12, MMP2, MMP9, MTTP, NCOA1, NCOA2, NFATC1, NOS2, NOX4, NR1I2, OPRD1, OXER1, PARP1, PAX8, PDE1B, PDE4D, PDE9A, PIK3CG, PIM1, PPARA, PPARD, PPARG, PRKACA, PRKCA, PRKCB, PTGS1, PTGS2, PTK2B, PTPN1, PTPN11, PTPN6, PTPRS, PYGL, RAC1, RGS17, RUVBL2, SAE1, SERPINA6, SF3B3, SHBG, SI, SIGMAR1, SLC18A2, SLC6A2, SLC6A3, SLC6A4, SOAT1, SOAT2, SQLE, SYK, TAAR1, TERT, TNF, TNKS, TNKS2, TNNI3K, TOP1, TOP2A, TRPA1, TTR, TYR, UBA1, UBA2, UGCG, UGT3A1, XDH

Column: medi-102-e35438-s005.xlsx-content_5-The_mean_of_the_absolute_value_of_the_docking_score_between_Targets_and_Compounds
Genes (6): ACTB, AKT1, EGFR, HSP90AA1, JUN, TNF

Column: medi-102-e35438-s002.xlsx-content_2-Details_of_220_target_genes_of_JXOL
Genes (219): ABCB1, ABCC1, ABCG2, ACHE, ACTB, ADORA1, ADORA2A, ADRA1A, ADRA1B, ADRA1D, ADRA2A, ADRA2B, ADRA2C, ADRB1, ADRB2, ADRB3, AGL, AHR, AKR1B1, AKR1B10, AKR1C1, AKR1C2, AKR1C3, AKR1C4, AKT1, ALDH2, ALOX12, ALOX15, ALOX5, AMY1A, APAF1, APEX1, APP, AR, ARG1, ATF1, ATF2, ATF3, ATF4, ATF5, ATF6, ATF7, ATP5F1A, ATP5F1B, ATP5F1C, AURKB, BCHE, CA1, CA12, CA14, CA2, CA3, CA4, CA5A, CA5B, CA6, CA7, CA9, CBR1, CCNB3, CD38, CDK1, CDK5R1, CDK6, CDK8, CDK9, CEBPB, CES1, CES2, COMT, CREB1, CSNK2A1, CSNK2A2, CSNK2B, CYP19A1, CYP1A1, CYP1A2, CYP1B1, CYP2C19, DHFR2, DNMT1, DRD1, DRD2, DRD3, DRD4, DRD5, EGFR, EIF3F, ERAP1, ERBB2, ESR1, ESR2, ESRRA, ESRRB, F3, FAAH, FABP1, FABP2, FABP3, FABP4, FABP5, FFAR1, FLT3, FOS, FTO, FUCA1, FYN, GAA, GABRA1, GABRA2, GABRA3, GABRA4, GABRA5, GABRA6, GABRG1, GABRG2, GABRG3, GANAB, GBA1, GLA, GLO1, GPER1, GPR35, GRK6, GSK3B, HCK, HIBCH, HIF1A, HSD17B1, HSD17B2, HSP90AA1, HSPA2, HTR1A, HTR2B, HTR2C, IDE, IL2, JAK1, JDP2, JUN, KANSL3, KCNA5, KCND3, KDM4E, KIT, LCK, MAN1B1, MAOA, MAOB, MGAM, MIF, MMP12, MMP2, MMP9, MTTP, NCOA1, NCOA2, NFATC1, NOS2, NOX4, NQO2, NR1I2, OPRD1, OXER1, PARP1, PAX8, PDE1B, PDE4D, PDE9A, PIK3CG, PIM1, PPARA, PPARD, PPARG, PRKACA, PRKCA, PRKCB, PTGS1, PTGS2, PTK2B, PTPN1, PTPN11, PTPN6, PTPRS, PYGL, RAC1, RGS17, RUVBL2, SAE1, SERPINA6, SF3B3, SHBG, SI, SIGMAR1, SLC18A2, SLC6A2, SLC6A3, SLC6A4, SOAT1, SOAT2, SQLE, STK17B, SYK, TAAR1, TAS2R31, TERT, TNF, TNKS, TNKS2, TOP1, TOP2A, TRPA1, TTR, TYR, UBA1, UBA2, UGCG, UGT3A1, XDH

Column: medi-102-e35438-s003.xlsx-content_3-Details_of_degree_values_of_F-H-C-T-D_network
Genes (219): ABCB1, ABCC1, ABCG2, ACHE, ACTB, ADORA1, ADORA2A, ADRA1A, ADRA1B, ADRA1D, ADRA2A, ADRA2B, ADRA2C, ADRB1, ADRB2, ADRB3, AGL, AHR, AKR1B1, AKR1B10, AKR1C1, AKR1C2, AKR1C3, AKR1C4, AKT1, ALDH2, ALOX12, ALOX15, ALOX5, AMY1A, APAF1, APEX1, APP, AR, ARG1, ATF1, ATF2, ATF3, ATF4, ATF5, ATF6, ATF7, ATP5F1A, ATP5F1B, ATP5F1C, AURKB, BCHE, C2, C3, CA1, CA12, CA14, CA2, CA3, CA4, CA5A, CA5B, CA6, CA7, CA9, CBR1, CCNB3, CD38, CDK1, CDK5R1, CDK6, CDK8, CDK9, CEBPB, CES1, CES2, COMT, CREB1, CSNK2A1, CSNK2A2, CSNK2B, CYP19A1, CYP1A1, CYP1A2, CYP1B1, CYP2C19, DNMT1, DRD1, DRD2, DRD3, DRD4, DRD5, EGFR, EIF3F, ERAP1, ERBB2, ESR1, ESR2, ESRRA, ESRRB, F3, FAAH, FABP1, FABP2, FABP3, FABP4, FABP5, FFAR1, FLT3, FOS, FTO, FUCA1, FYN, GAA, GABRA1, GABRA2, GABRA3, GABRA4, GABRA5, GABRA6, GABRG1, GABRG2, GABRG3, GANAB, GBA1, GLA, GLO1, GPER1, GPR35, GRK6, GSK3B, HCK, HIBCH, HIF1A, HSD17B1, HSD17B2, HSP90AA1, HSPA2, HTR1A, HTR2B, HTR2C, IDE, IL2, JAK1, JDP2, JUN, KANSL3, KCNA5, KCND3, KIT, LCK, MAN1B1, MAOA, MAOB, MGAM, MIF, MMP12, MMP2, MMP9, MTTP, NCOA1, NCOA2, NFATC1, NOS2, NOX4, NQO2, NR1I2, OPRD1, OXER1, PARP1, PAX8, PDE1B, PDE4D, PDE9A, PIK3CG, PIM1, PPARA, PPARD, PPARG, PRKACA, PRKCA, PRKCB, PTGS1, PTGS2, PTK2B, PTPN1, PTPN11, PTPN6, PTPRS, PYGL, RAC1, RGS17, RUVBL2, SAE1, SERPINA6, SF3B3, SHBG, SI, SIGMAR1, SLC18A2, SLC6A2, SLC6A3, SLC6A4, SOAT1, SOAT2, SQLE, STK17B, SYK, TAAR1, TAS2R31, TERT, TNF, TNKS, TNKS2, TOP1, TOP2A, TRPA1, TTR, TYR, UBA1, UBA2, UGCG, UGT3A1, XDH
